Paper: PMC6795692
Gene lists read by software from the paper's tables and supplementary files (Rummagene). Names were converted to human gene symbols, whatever the organism studied; row order is not kept.

Column: fonc-09-01009.nxml--Target
Caption: RT for brain metastases, ovarian cancer, breast cancer, rectal cancer, or glioblastoma, among others (**Table 1**)  Examples of clinical trials of inhibitors of the DNA damage response in combination with radiation therapyAPE1PARPDNA-PKRAD51ATMATRHDACPARP DNA-PKCHK1/2WEE1
Genes (6): APEX1, ATM, ATR, HDAC9, RAD51, WEE1
